Source: Rummagene, which extracts columns of genes from supplementary tables. Genes are given as human symbols even where the study used another organism, and not in the table's order.

Genes (1509): IL23R ACY1 FAHD1 SNUPN NCAN BMP10 C1QC NTRK3 ANXA2 TFPI2 CR1 LILRA5 IFI16 SFRP1 ARHGEF25 CD14 CHST9 PLCG2 LILRA6 EGF C1R QDPR AS3MT TARS1 LILRA2 BPHL STX8 PTK7 NUDT12 TYMP FSTL1 QPCTL CST7 LBP IGF1R HDAC2 HS6ST1 ITIH3 GUK1 USP15 TRABD2A SPINK6 SERPINE2 PRTN3 LSAMP IL33R SPARC PCBD1 BTN3A3 UBLCP1 DKK2 COL18A1 PIGR OLFM2 NPDC1 GPNMB IL11RA TYRO3 FETUB MGAT4B VEGFC OMG TNFRSF1A PPT1 GZMM PLXNB2 TSG101 PLAUR UROD HADH TFPI AKR1C4 GNRH2 BPNT1 FCRLB TXNDC5 SERPINB1 DLL1 SEZ6L INHBA PIP4K2A ENPP5 CRP NAPA ST3GAL6 IGFALS CPM SIGLEC15 UBASH3B APLP2 PKP2 PDIA3 NID2 MAPRE1 GNLY NCR3 LY9 AP2A2 GPT GSTO1 VIT ACVRL1 GBP2 FBP1 MFGE8 CD163 HYAL1 SELP SLAMF7 VOPP1 CNPY3 C1QL1 HSPB1 ATOX1 PEAR1 MAN1A2 ACAN SEMA6A CSRP1 PPME1 LINGO3 FBLN5 IL15RA CLSTN2 CTSO RNASET2 TNFRSF17 ALPP CLMP FCRL1 SLAMF1 CTSA DKK1 SPINK7 FHIT IDH1 C2 PCK1 SIRPG DPEP1 GXYLT1 FSTL4 GRB2 CLIC1 NFASC PPIC ISLR2 CBLN4 UNC5D CRADD MUC16 ART4 BTD NPTXR HINT1 AFM DTD1 KREMEN1 ACTN1 APOF ADGRG1 SAA2 DKKL1 DCLK1 CAPG GRN NPPB DECR1 PLA2G2A BCAM BDH2 IGFBP3 TIGIT ROBO1 ITIH5 PCDH10 GALK1 SERPINB8 COLEC12 CA6 NAAA HAVCR1 CTRB1 NTRK2 NT5C3B CHGB FCGR3B A2ML1 EVL REG1B TF NPTX2 FCMR PDGFRB PCSK9 CPN2 TPST1 BPIFB1 KLRB1 SERPINF1 CST2 SCARF2 THBS4 PDE5A CALCOCO2 ADAMTS13 FBLN1 UBE2K LGALS2 LRP4 RSPO4 CHAD MBL2 PROK2 ASAH2 REN PXDN GP5 SHC1 PDIA5 GKN2 GAA PLXNA1 CCL23 PLA2G7 DDX19B S100A4 FKBP2 GC CPNE1 SPINK5 POR PPID PREP VWA2 PNLIPRP1 ITPA KLK14 SFTPB RGMB CNRIP1 FCGR2A GMPR2 NMI CA1 ICAM1 RBP5 CHST11 CLEC11A RIDA TMEM106B GCDH NME4 LECT2 CLEC12A IGLON5 MASP1 FASN DDT S100A9 CRISPLD2 ALAD VCAM1 KLK10 ANGPTL4 PPCS MSR1 SIGLEC9 CRIPTO CD33 DSC3 SMAP1 MGP CPZ GALNT3 FGL1 TAPBPL SYK VPS26A FH IL10RB A2M CX3CL1 STARD5 FOLH1 C3 UCMA FAS LY75 DNER JAG1 PRKCA SELENOW LIN7B F13B TRIP10 AKR1D1 CCL15 F7 PLCG1 EPB41 FCN1 SIGLEC5 BIN1 RPE B4GALT1 CNTNAP2 GGH ADH7 CCL11 B3GNT2 CD8A REG4 VAT1 PEBP1 KL LGR4 ASIP AKR1A1 ANXA1 CD300C TGM4 FAM3D COL9A1 ULBP3 PLD3 MST1 CLEC4G EGFR LGMN MMP2 PSG3 PRDX3 SERPINA5 AGFG1 PSAPL1 CBR1 DLL4 SRL EMILIN3 C1QTNF5 APOC1 ANGPT2 TNFAIP8 PCOLCE2 CXCL6 CD248 AMY2B UST FUT3 MICA MYO6 CHRDL2 GUSB IL36R LCN1 PCOLCE PGLS CCL28 NAGPA S100A2 SEMA3E GPX7 GREM2 HIBCH RBP7 MGAT4C SERPINA4 UFC1 CILP2 P4HB BST1 PROS1 COL11A2 RNASE1 UNC5B MMP12 S100A12 BCAN PPIE DCN TREM1 RGMA MANSC1 WIF1 TEC GZMA GSS ZYX MAP1LC3B VPS4A HSPH1 FAM177A1 CCL25 GBP1 NMRAL1 TCL1A GZMK C8G S100A6 AMY2A LRRC15 ANG CADM2 GP6 COL15A1 PDHX PDCD6IP SULT1A3 POMGNT2 FAM3B LAP3 SEMA3G PRSS27 ENTPD1 IMPDH1 CRLF1 NUDT9 ERO1B PATE4 NAP1L4 HS6ST3 SLAMF6 TALDO1 APOL1 SPOCK3 SRA1 CSF1R HK3 OXT CTSZ SERPINH1 CHKB CD72 CPOX NDNF CSK KLK11 PSMB4 CTRB2 SERPINA11 SPON2 FIS1 DNAJC17 NUDT5 CRTAM CELA2A GRAMD1C STAT3 PTGDS THBS3 ASPH PTPRU COL10A1 ADAMTS5 SCG3 DPP4 FUT8 TNFRSF10D SH3BP2 RAB6B DYNLL2 TMEM132B F2 MPO FAM171B EDDM3A SOD3 LTBP4 ECM1 NTN1 HK2 EIF2B1 CXCL9 CPA4 TNFSF8 CLIC5 CA10 IRAG1 GSTT2B CHGA CHST4 HBZ DNAJC10 ESD CRABP2 C5 PRSS8 CXCL2 PTGFRN LY86 FLRT2 MTIF3 SH3BGRL3 BDNF XRCC4 CCDC80 NAGK BCHE TCN2 GPC1 ADH6 GCLM UXS1 NTN4 CDNF RNASE6 SERPINB5 LRIG1 CPXM1 AMY1A FAM20A ENDOU EPHA5 HSPA1A GMFG FAM234B GLCE ERBB3 CAT ECI2 IFNAR1 PDGFD CALCB TOLLIP NT5M POFUT1 NT5C MMP1 HPCAL1 CBR3 DNAJB12 PAK4 FCRL6 NUDT2 EIF1AD CD55 ADH5 OAF LRIG3 NEGR1 KLC1 PENK CKMT1A GPX1 EIF4B HGF F5 RNASE4 OSMR MAPRE2 PCSK2 NADK APOBEC3G PLXNA4 SPOCK2 KRT5 RAB21 CHI3L1 TNR CHMP2A CRISP2 SAA1 EFNB2 OLFML3 TBL2 MAP1LC3A PAM SH3BGRL2 RRM2B MAPK13 STAMBP NECTIN2 CD4 AKR1C3 FCGR2B MFNG CXCL1 KLB PDLIM4 EPHB4 HSPG2 NME2 PRG3 EFNA4 SPARCL1 FCRL4 NCF1 DLK2 CPB2 GABARAPL2 IL9 ARSB MIF XCL2 LIFR EGFLAM TPSAB1 ACAT2 LINGO1 EFNA5 C4BPA MDK COL6A3 GFRA2 ANXA7 CCL3 SLIT2 SERPINA12 ROR1 IDI1 FKBP4 GLIPR2 AIF1 ELANE ITIH4 ISG15 LIPN CLEC4C IMPA1 SAT2 REG3G ALKBH3 APOA4 LRRTM2 CNTN2 TBCB CES1 NAGLU RRM1 MYBPC1 FLII ENPEP IL27RA GREM1 CHI3L2 CCN5 CFHR4 TXNRD1 KYNU FCER2 NPNT ADAMTSL2 AFP DEF6 ATP1B2 HSPA13 CEACAM8 PCSK7 RHOC NTNG1 S100A16 IL17B IFNL3 MANEA RAD23B SIGLEC14 HRG WFIKKN2 TPST2 NT5C3A NPL DOK2 GNMT AGRN ANPEP RFK GRHPR APMAP UNC45A CCL16 B3GAT3 ANGPTL3 IL18R1 IL1R2 SPP1 OGN COLGALT1 VTI1B TINAGL1 GPC5 DMKN HEBP1 LRP11 SORD SERPING1 CD68 DSC2 PSMB1 PSME2 DEFB1 BLVRB HBEGF FREM2 CST1 OLA1 GNPNAT1 MESD PGLYRP1 PTGR3 FGFBP3 MMP19 ENPP7 CCDC126 FAIM FLT4 TIMD4 WARS1 CEMIP2 CPLX1 SERPIND1 ALCAM SPINT3 B3GLCT CASP3 SERPINE1 TMEM132C TMEM132D SCARF1 YWHAB LGR5 MMP16 CLINT1 PDAP1 MAP2K1 GMPR ANXA11 ART3 DSCAM ACADVL CYB5R2 CD46 CD274 ADGRF5 MYOC GPD1 B3GNT8 NOTCH3 PSG9 CNTFR C1S PHPT1 DKK3 EPHA1 GALNT13 GDI2 RTP4 TAC1 FJX1 LGALS9 IL18RAP NTM IGFBP6 SCUBE1 NCAM1 CST4 PGM1 CST3 DTYMK KDR PRSS2 PPIL1 LCT FRZB CSF2RB APRT SMTN PLAT FGF2 ITIH2 PDXK MSMB CTSV PLXNC1 ADAMTSL1 PMM2 NCR1 IL6R ACP1 MMP13 LOXL3 A1BG DNAJC30 CAMK2D BOLA3 MICB SERPINA1 XPNPEP1 ACP5 RPIA LANCL1 PGLYRP2 PNP IL6ST DDAH1 CYB5A CLIC4 FAP ARHGDIB COCH LILRA4 QSOX2 TPT1 CEL A4GALT GLO1 CCDC134 CCL7 TGFBR3 MTHFSD IL1RN SPHK1 CNTN5 NANS TREML2 LRPAP1 HTRA1 PDCD1LG2 NT5E ENTPD6 FERMT3 EDIL3 MAX ADIPOQ CCL17 LGALS3BP IL2RA MXRA7 KNG1 POSTN POGLUT1 BTNL8 SIRPB1 NCAM2 PRDX1 ADAM22 CRYBB1 FAM151A DLK1 TPSB2 IGF2R NQO1 TNFRSF1B DUSP28 IL2RB LANCL2 ATF6B HEXIM1 PLEKHA1 HSD17B14 CCNH AIF1L LAYN MRC2 RSPO1 DDOST STIM1 KLK7 FCN2 ST8SIA6 SELL LTA4H JAM3 B4GALT2 SPATA20 MATN3 CHST12 CPQ SNX8 ACYP2 MFAP2 IL12B F10 LRP10 RET PLAU DARS1 GSTZ1 JUND UGT1A1 TBCE PILRA ENO3 APOL3 CFHR5 WFIKKN1 GHR SNX1 MAPK3 NLGN1 TSTD1 NCK2 ANXA4 ARFIP1 LILRB3 STX7 CRAT DDX19A CRYZ CD200 ABLIM3 DDX6 TPI1 PARK7 ASRGL1 TNXB RIPK2 AKR1B1 ARF4 KLKB1 PRPSAP2 MAPK14 IVD PLTP NMT2 SELENOM VWA1 CYB5D2 GNPTG AIDA PGLYRP3 KPNA6 CD300A SEMA6B CREG1 ERAP2 APLP1 UROS PPA1 ADAM23 FUT5 LHB SFRP4 DAPK2 RARRES2 IBSP DARS2 SERPINA3 AMIGO2 BRSK2 BOC SMAD1 PSG5 PPP1R1A KIAA1549L ATRN F11 KLK15 TNC RNPEP LYN NQO2 ITLN1 FER KLK8 PGAM2 INHBC STC1 EPHA2 SIGLEC12 TCN1 DAPP1 MDH2 PNKP ITGA2 ECI1 PRPSAP1 TP53I3 UGT1A6 PZP UBE2I PRKCB TMPO CST6 CBLN1 SARS2 PSAT1 LAG3 CLN5 NBL1 PIANP ALDOC APP GLRX2 SRGN CXCL16 SEMA4A RTN4R ANTXR2 PNLIPRP2 RSPO3 MTHFD1 GLUL MAN1C1 RETN IRF3 PRSS3 GAS6 PSG4 METAP1 ASF1A LEFTY2 PLEKHA7 MAPK12 OMD MTHFS GLRX3 HAPLN1 LDHA CCL3L1 TAFA5 TESC PGD FGG AP1G2 BMPER TNFRSF6B SWAP70 CDH17 LGALS4 MDGA2 MIA ABHD10 APOM PPFIA1 CLPS TIMP4 PDCD6 RAB5A METTL24 GSTM3 RBM17 EFHD1 IL22RA2 TFF1 PLA2R1 MDGA1 ACADM NAXE ECH1 MATN4 PRSS57 SLITRK5 MANBA OVCA2 DNAJA4 ZFAND1 AOC1 IGFBP7 NRP2 PSG7 AKR7A2 NELL1 VSIR PIP CNP TNFSF12 MTRF1L IGDCC4 CNTN4 PDGFRA DECR2 CCDC50 ARHGAP45 LAMC2 DPT MMP10 NPW PTGR1 MAN2B2 PMEL FYN GDF15 INHBB AKR7A3 GSTA1 GAS1 USP8 GGA3 EDAR SPINT2 CCN4 PCNP MAPK9 MLN CAPZA1 NPTX1 CCM2 SAA4 DNAJB4 PTPRJ LDLRAP1 PF4 MGAT2 LILRB1 ACP6 RECQL ARSK TXNL4B LRP8 ACBD6 PDCD5 SCUBE3 STAT6 MMP9 ARRB1 IGFBP2 GSK3A PLEK PGP CTSF ASGR1 PROC SEMA7A ERAP1 LMAN2L CXCL11 COLEC10 CFH COL2A1 CD177 RPN1 FMOD TIMP3 HDHD2 CRHBP NOTCH1 HLA-DQA2 ALPG HSP90B1 GP1BA CACNA2D3 ERLEC1 MET THSD1 TLR1 PYGL APEX1 TNFRSF11B KIRREL2 ADH1C FLRT3 EPHB1 NSFL1C PLXND1 GALNT16 NUCB1 KLK13 BPGM WFDC2 PDLIM1 HS3ST3A1 ADGRE2 NT5C2 VEGFA PRXL2A PPIF ARHGAP1 CD200R1 NEK7 CHL1 CTSS CHIT1 CMPK1 SULT2A1 S100A7 TMEFF1 ARHGAP25 SECTM1 RAB1A TEK HTATIP2 C6 DBI VTA1 PPP2R5A GOLM1 IFNLR1 CHST15 FSTL3 IL12RB1 APOC3 SMOC1 CPB1 IL1R1 CAPN2 VASN LGALSL ESAM IGLL1 RBP1 NDST1 PKDCC MAPKAPK2 TNFAIP3 OPRPN LILRB5 ALDH3A1 HGFAC FAM20B BOLA1 NTF3 GSTP1 UBE2F CCL5 C1QTNF9 RARRES1 GSN SLPI QPCT ST13 MCL1 CREB3L4 GSR HMBS MDH1 ST3GAL1 CHMP2B SCIN FCN3 TXNDC12 WFDC5 LCP1 GFRAL MINPP1 APOE HAGH EIF5A SH3GLB2 TLR3 HAPLN4 FGFR1 GCA IL17RD BPIFA2 ENPP2 SHANK3 PCSK1 IL1RAP THBS2 SLITRK3 ADH1A CLSTN1 PDGFRL RNASE3 TNFRSF21 IL5RA C9 IL18BP MMP7 LPO LYVE1 DUT APOH REG1A COL6A1 FOLR2 CCL22 RMDN1 TXNDC15 ADH4 VWC2 C1QTNF3 LUM TAPBP SEMA4D PCDH9 GNS SPINK4 DTD2 EPHB6 FCRL3 PCYOX1 CTSH EPHA4 CERT1 THG1L IL16 CROT BPNT2 PLG IGFLR1 AGRP CD59 TNFAIP6 ENTPD5 CD109 PRDX6 FABP4 CACYBP COMP ADH1B RELT VAV1 AK1 REG3A CFI CR2 SCARA5 XXYLT1 PTN CHST1 EPHA10 S100A14 CDCP1 IGSF8 SMOC2 HEXB MYOM2 TNFSF15 AGT HDGF SELE BCAT2 CADM1 FN1 NEO1 ARL3 CRTAC1 COL6A2 ASPN TPP1 LGALS3 SERPINA9 PF4V1 SRI SERPINB13 SPINT1 TGFBI ATXN3 SCO2 IDUA SERPINF2 DPY30 B4GALT6 MFAP4 COLEC11 TREM2 ITIH1 CA13 SMAD2 SIRPA SERPINA10 TIMP2 LEAP2 FGFBP1 UGDH ANGPT1 CD58 SPON1 SBDS ICOSLG KYAT3 CFD WFDC1 ACAT1 DPEP2 CCL14 ABO CD209 BMP7 SLITRK1 CDHR5 CST5 POGLUT3 NFU1 ADSS1 CDON RNASE2 HPGDS ACAA1 APCS GCKR ESM1 TNFRSF19 HS3ST3B1 SELPLG RBP4 PRCP HHIP CCL18 ACOT13 REXO2 ICAM5 TMEM132A CNTN1 RTN4IP1 BMP1 PPIA TAGLN2 CFHR1 INPP5B MANSC4 MATN2 EFNA3 FAH CNN1 SCGB3A1 HP SHBG FCGR3A FABP1 NMB FGF7 ACE APOA5 HAVCR2 CFB GSTM1 FABP2 B4GALT7 BLVRA DSG2 SEMA3C TRIM3 VNN2 PI3 GLRX MANF OLFM1 CDH5 GLIPR1 TIE1 CA3 CTSB SEMA5A ADA2 CLEC1B OBP2B SPINK2 AGER SIGLEC7 DNAJB11 SAR1A PRSS22 NRP1 H6PD TAX1BP3 MX1 CCL8 GLTPD2 G3BP1 SIGLEC6 DLD LILRB2 LRRC32 PRKCSH NID1 CLEC3B CRELD1 POFUT3 NUDCD3 IGSF3 GFRA1 SPINK1 C7 SMPDL3A ENGASE HNRNPAB CCT5 KRT1 FKBP7 YWHAG IDI2 CD48 CXCL12 ADK ENG ENO2 TMEM190 C1RL MMAB HARS1 TIRAP FGFR3 CD5L LYPD3 LEPR UNC5C IL17RA CNDP1 ADSL ANGPTL1 FOLR3 SFTPD EPHB2 SMPD1 SNTB1 SLITRK6 BPI EFEMP1 FKBP1B CBL GUCA2B AMBP SUMO3 CCL21 AHSG GSTM4 SHMT1 CP CFHR2 CA11 MMP8 GM2A SVEP1 ROR2 TRIL PSMD9
Column: 40246_2025_724_MOESM2_ESM.xlsx-Supplementary_Table_7-exposure; 40246_2025_724_MOESM2_ESM.xlsx-Supplementary_Table_12-exposure

Genes (638): ATXN3 MTHFS B4GALT1 AMY2A ZFAND1 CBR3 ERAP2 CNTFR NCAM2 GDF15 CBLN1 ART3 PLG FKBP7 PROK2 MMAB IL5RA HIBCH ALPP C8G CXCL16 NTM CRYZ IL18R1 CAPG HGFAC MFAP2 REG3A CD48 LBP MLN GXYLT1 GP6 PLXNA1 NUDT2 OBP2B MICB KNG1 POFUT3 MANSC4 HAVCR1 EDAR CST5 MST1 CCL7 DSC2 TMEM190 CNRIP1 KLK8 POSTN LRP11 IDUA UNC5B UROD NAAA FABP2 SAA2 TNC PILRA OSMR QDPR RGMA APOE NME2 FAM151A IL33R HSP90B1 GNPTG B4GALT2 MMP12 SERPINA4 DNAJC10 ADH1C ARRB1 TNXB PSG5 SNUPN TNFRSF11B ROBO1 SRA1 AIF1L SFRP4 IL1R1 DTYMK UGDH PLXNB2 EPHA5 FCRL3 KYNU BCAN GLCE CCL14 DEFB1 TNFRSF1B CD177 EMILIN3 ITIH3 CPA4 IL15RA ADIPOQ ENTPD5 PRKCA GRAMD1C COL15A1 UNC5D LUM STARD5 CFHR4 FCRL4 LIPN PDGFRL CTRB2 DLL1 PLAUR LYVE1 VNN2 COL6A2 PRKCB SEZ6L AKR7A3 CCL8 GSN DLK1 NELL1 ST3GAL1 NCF1 BTN3A3 CFB CHST12 CCN4 LSAMP RSPO4 B3GNT2 PCSK7 GALNT16 CHMP2B CD46 CD209 NT5E EPHA1 FCER2 SIRPA FCN3 TPSB2 LECT2 MAN1A2 PSG3 AKR1A1 CPXM1 CDCP1 AHSG GGH FBLN5 TREM1 CNTN4 AKR7A2 PRSS22 POGLUT1 TBCB CHI3L1 MANEA CD109 PTGFRN POGLUT3 F7 ALCAM CRTAC1 DKK1 WFDC1 FCN1 CAPN2 PPT1 SHBG AKR1C4 LRIG1 TP53I3 CPM ANXA2 SERPINB8 FCGR2B CLEC12A CST7 IL27RA ACYP2 AIF1 FJX1 AMIGO2 REG3G TAPBPL FAM3B RNASE1 TIRAP MMP7 VIT FAM177A1 CFHR2 CLPS SMAP1 RMDN1 KL NPPB ACP6 CACNA2D3 NRP2 DTD1 EPHB6 NAP1L4 ST3GAL6 RNPEP DSG2 VSIR KLK11 EFNA5 PNP EGFR LGMN SERPINA12 MMP1 SIGLEC6 RSPO1 BTNL8 EDIL3 SELP NANS ADGRE2 LILRB2 TLR3 PDIA5 SWAP70 CAT SIGLEC7 CA13 RGMB MSR1 B3GNT8 PTGR1 GKN2 TREML2 APCS IGFBP7 KDR CHL1 GFRA2 GSTM4 APOL3 GLTPD2 ICAM1 ADA2 FCRLB NQO1 OXT MATN4 VWC2 ALAD PCDH9 CASP3 CLEC3B HRG TRIP10 ASPN CBLN4 LRP8 PLA2G2A FAM3D KLK14 DKK3 ADAM23 HBZ SERPINA11 PLXNC1 UST CCL15 BMPER SERPING1 CCL3 GAA ENGASE GCLM AFM CNTN2 TGFBR3 SLITRK5 CRP HEXB CHIT1 DPT PCYOX1 MRC2 PCOLCE2 MDGA1 ECM1 SPOCK3 CLIC4 KIAA1549L NID2 YWHAB CCL25 FSTL4 LIFR PTPRU NT5C IL1RN CDON A1BG RET ADAMTS5 HSPB1 COCH TGFBI ENPP7 CPNE1 CD300C BTD RNASE6 NBL1 ARHGAP25 SPINK2 FOLR3 TYRO3 NME4 COMP CPB2 PPID ACOT13 PEBP1 COLEC12 NLGN1 LILRB3 ENPEP SERPINF1 F13B AGT CD33 PZP PLXND1 NRP1 SIGLEC14 LILRA5 RBP7 HTRA1 DAPP1 S100A16 CTSH ANG CR1 EPHB1 XXYLT1 SERPINE2 ITIH5 ADH4 ROR2 ACP5 VWA2 PCSK9 MPO SCARF2 GNLY GSTM3 MAPK3 C6 ALPG IGLL1 CCDC134 SERPINA9 C9 MANBA RTN4R SEMA3E EPHA4 TCN1 SPINT2 ADAM22 IL16 PCDH10 PNLIPRP2 GAS1 QSOX2 CNP NTRK3 APOL1 ATP1B2 KLB CXCL12 CPB1 NAGPA ASAH2 LGALS3 COL6A1 IL36R AMY1A PENK NPTX1 COLEC11 ATF6B IGFLR1 SELL TXNL4B COL18A1 AMY2B TPSAB1 RARRES1 PDHX NCK2 GFRAL RNASE4 SPON1 CCL23 GPNMB THG1L CD5L FUT5 ITIH1 IL10RB GPC5 SAA1 ANXA11 FCGR3A FRZB CLIC5 CNTN1 THBS2 DNER CNTN5 PCK1 MDGA2 TEK HEBP1 EFNB2 GSTM1 ESM1 PDGFRB SPARCL1 CRELD1 PSG4 CFI DNAJB4 CFHR1 CDH17 SCUBE1 SMOC2 CXCL1 CCL18 FGFR1 RNASE3 LRPAP1 SIGLEC5 TMEM132D CRHBP NUDT9 TPST2 HAVCR2 MXRA7 PNLIPRP1 FAS SEMA4D BCAM GM2A SERPINH1 ERAP1 THSD1 ADAMTS13 BPI KLKB1 NCR3 PDLIM1 MSMB CTRB1 PDGFD FLRT2 CRIPTO FCN2 PDE5A CHST11 IRF3 CCL22 PLCG2 CPZ B4GALT6 NTNG1 RNASET2 ANGPTL1 SLAMF7 IL17RA GHR C7 LILRB5 SERPINA3 CA6 LGALS4 REG1A PPIC ROR1 PLAU HS6ST1 CRISP2 RETN LEFTY2 ELANE ABO LILRA2 SIRPB1 SH3BGRL3 CBL PLA2R1 GSTZ1 MAPRE1 SFRP1 MYOC FCGR2A SORD LGALS3BP TMEM132A ADGRF5 PYGL SCG3 TXNDC5 LY75 HLA-DQA2 ANTXR2 GSTO1 C5 DPEP1 SH3GLB2 CA10 FAH HAGH KREMEN1 MICA NCAM1 PREP COL11A2 KLK10 C1QC F5 SEMA5A PPIE TIMP3 SERPINA1 AOC1 CFH CLEC1B BPNT2 DOK2 TNFAIP6 PLEK TNFRSF19 MFGE8 FGL1 SPON2 USP15 CST3 FKBP4 HP BST1 LRRC15 TBCE CNDP1 LILRB1 ICAM5 GOLM1 IL6R PDCD5 SVEP1 GSS PGLS EPHA2 MATN3 LRIG3 SMOC1 LCT TNFRSF21 KLK7 CLSTN2 TNFAIP8 SCARF1 PIP CD300A DBI APMAP CTSB PRSS3 OAF MATN2 CCN5 REG1B NTN4 FBLN1 TAC1 F10 PEAR1 MBL2 MMP10 THBS4 FETUB WFIKKN2 SFTPD FUT8 S100A7 C1RL IFNAR1 IL12B UNC5C MAN2B2 TCN2 TAPBP GDI2 LILRA6 NSFL1C SEMA6A FLRT3 FCGR3B SEMA3G NEGR1 KLK13 IL1RAP DUSP28 CYB5R2 CXCL11 ART4 CFD HPGDS IGF2R ENPP5 SOD3 NQO2 PAM UCMA CFHR5 PARK7 ARL3 NAGLU C2 FGFR3 CPQ AGRP C1QL1 NEO1 RSPO3
Column: 40246_2025_724_MOESM2_ESM.xlsx-Supplementary_Table_8-exposure; 40246_2025_724_MOESM2_ESM.xlsx-Supplementary_Table_9-exposure

Genes (990): NUDT9 ANTXR2 GXYLT1 NTN1 PLXND1 TMEM132B LECT2 TNFRSF1B MIF MMP19 CCN4 DSG2 TGFBR3 NT5C3A DKK3 ASPH AHSG SEMA3C ADAM22 CNTN5 PRDX1 ACE IL11RA CASP3 QSOX2 PCK1 PXDN CD177 LRIG1 APOA5 DUSP28 FLRT2 UST GKN2 ARHGDIB PLA2R1 ADH1A TPST1 CPM ST3GAL6 GSTZ1 LEPR IGFBP2 MMAB ITPA ELANE POGLUT1 GSTM3 MFGE8 GFRA2 RSPO4 GCLM IL17RD CHGA CADM1 FKBP7 LCT CPQ SERPINA3 MX1 GFRAL PSAT1 CLEC4G C8G PAM EPHA4 TMEM132C CFHR1 ROR1 IL18R1 IGDCC4 NAAA LIPN AKR7A3 APOE CLPS GSN SCARA5 OSMR TIMP3 IL1RN FCRL4 SCG3 C1QTNF9 BPNT2 SFTPD PPIE PLAUR RARRES1 ENG ITIH2 ACAN IGSF3 BLVRA IDUA SELPLG RMDN1 TPST2 CCL14 PLXNA1 NAGK LRP8 IL27RA ATF6B LDLRAP1 CXCL6 APOH TNFRSF19 C3 ITIH3 PPID UNC5B IRF3 CBR1 MPO SIGLEC12 LGALS9 CST3 FAM20A CD300A DPEP2 SPINK2 FCER2 NPW CD200 FKBP1B CCL18 CHMP2B TSTD1 SEMA4D RAB6B FOLR3 FCGR2B CHKB IL16 IGFBP7 GNPTG CFB CCL17 NT5E FAM177A1 NCAM1 TXNL4B CCL23 CRAT FUT8 ENGASE IL1R1 PGM1 PGLYRP2 IL1RAP POFUT3 GDI2 TPSAB1 SNUPN SERPINE2 ASGR1 VWC2 COL15A1 CCDC80 SAT2 H6PD SLPI WFDC1 CLEC3B AKR7A2 CD209 LILRB3 APCS CSK NT5C2 CHST11 FSTL4 GLCE CTSB NEO1 THSD1 CBL ACP6 RGMB NUCB1 CCL25 PLXNC1 EGFR ART3 IL6R OAF IGLL1 COL18A1 PRKCB RNPEP SERPINA11 ATXN3 IL12B APRT NOTCH1 HEBP1 ADGRF5 ADH4 PCOLCE BOC DMKN ALAD GFRA1 ACTN1 LGMN CAPG NMT2 SFTPB PLCG2 PPT1 TAPBPL SHBG EFEMP1 MFAP2 LEFTY2 NUDT2 CAPN2 EPHB6 PDXK LILRA4 PTGR1 CTSO MET FGG GRHPR GLIPR2 MBL2 PMM2 ARHGAP45 B3GAT3 AMY2A RBP7 COL2A1 VOPP1 PREP C6 LIFR ATP1B2 OGN FGFR3 NRP2 CNTFR AIF1 SIGLEC9 DTD1 FLT4 CTRB1 ENTPD1 QDPR NID2 SELP FAM3D FBLN5 PROS1 HPGDS MSR1 SCARF1 CD200R1 TPSB2 PLXNA4 BMPER ALPG UBASH3B HS3ST3B1 BPI AOC1 GP6 LILRB1 ENPP7 IFNAR1 TMEM132A CLSTN2 SLITRK3 PSAPL1 GNMT TNFSF8 OLFML3 ART4 PCYOX1 CTSZ ESAM FMOD ADAMTS13 SRGN PRSS57 FBLN1 ALCAM SORD CCL8 CP APOC1 GGH FGFR1 FAM151A MMP12 AGRP ARHGEF25 CTSH NDST1 DOK2 MATN4 DEFB1 TOLLIP PSG4 PROK2 CHL1 KDR TEC LILRB5 APOC3 ROR2 CPNE1 PSG3 IL10RB NTRK3 GLTPD2 AMY2B GMPR FCRLB A1BG CNTN4 KLK13 GUK1 ACYP2 PSME2 RGMA CLEC1B SPOCK3 REG1A B4GALT1 MANSC4 MMP1 VSIR ADAMTS5 CRELD1 CPB1 RTN4R LSAMP CCL3L1 PCSK1 SERPINA5 DTD2 FETUB SPINK6 GMPR2 BST1 TREML2 CRTAC1 CPN2 DNAJB4 FCRL1 CRABP2 QPCT CPB2 PCDH9 USP15 TLR1 CCL22 XXYLT1 KLK14 MUC16 AKR1C4 EMILIN3 MMP7 PLEK CRYZ SFRP1 GPC5 CD33 TMEM132D POR GNLY SELL LRP11 CD55 RSPO3 KLK10 ADH5 HAGH ANXA1 TNXB MESD APOA4 ADA2 NME4 LGR4 PENK FAS CNRIP1 CA13 F13B DKK1 FCGR2A C1QC SHMT1 CSF1R PTK7 SPINK7 UXS1 TCN2 FN1 LAMC2 STX7 NMB CD72 GBP1 PLG APOBEC3G CA6 PPIL1 NAGLU MAN1C1 AIF1L WFIKKN2 GM2A APOL1 CTSV SPARCL1 PROC YWHAB TP53I3 MATN2 MMP8 DTYMK ECM1 GPX7 ERBB3 VAV1 SPON2 DLL1 F11 KREMEN1 REG4 PRSS22 UNC5D CHIT1 EDIL3 SAA4 LUM CD5L GSTM4 GCDH CBR3 ADGRE2 S100A6 AMIGO2 ENTPD5 MYOC UNC5C CACNA2D3 CR2 SERPINH1 TYRO3 BCHE MATN3 IVD NANS CCDC134 DPT CD274 SERPINA12 ACOT13 MTHFS RARRES2 RFK IGFLR1 TAPBP CMPK1 TREM1 PDE5A IGF1R C7 SMOC1 KLKB1 FGL1 ABO SIGLEC7 EPHA5 SEMA3E SIRPA PARK7 MANEA IL15RA HIBCH CNP METTL24 PILRA CTRB2 AK1 COL10A1 HTRA1 CST1 LYVE1 CCL3 SLAMF7 PDLIM1 VTA1 LAG3 EGFLAM C1QL1 CDH5 COL6A2 ERAP1 CLEC4C TNFAIP8 GSTM1 LRPAP1 BTN3A3 ARRB1 APMAP CLIC4 GAS1 PCSK9 VEGFC GOLM1 A2ML1 FCGR3A SMOC2 PDGFD MAN2B2 S100A16 CNTN1 FUT3 FAIM BDH2 VNN2 FCN2 CCL7 FKBP4 PPIC ANGPTL4 ATRN DLK2 TIMP4 ENPEP MICB COL11A2 XPNPEP1 TBCE HAVCR2 MDGA1 MDGA2 IDI2 CST7 PF4 OVCA2 RETN VWA2 LRIG3 CRP BCAM KIAA1549L TBCB SERPINB8 APEX1 ICAM5 CPOX B4GALT7 FAH PNLIPRP1 EPHB1 RPIA LBP ASAH2 CREG1 TCN1 REXO2 CD59 MICA PKDCC ARF4 MSMB AFM C1QTNF5 SPP1 CD8A PLXNB2 SRA1 GP1BA NAXE NMRAL1 PCBD1 COLEC12 EDAR GRAMD1C MAPRE1 SPARC SH3BGRL3 DNAJC10 CX3CL1 PDHX MAPRE2 IGLON5 ANPEP PRKCA HSP90B1 NRP1 FGF7 MLN CD46 IGF2R C5 PZP EFNB2 LYPD3 COL9A1 ADH6 B3GNT2 IMPA1 C1R KLK7 CPA4 CLEC12A LY75 NME2 CD48 CAT PRDX6 NTN4 PDGFRB ADAM23 CNDP1 CNTN2 FCN1 UROD BLVRB C1QTNF3 ANXA2 CD14 CDNF CCL15 BCAN B4GALT2 MDH1 A2M CXCL1 CHST12 CPXM1 APOL3 HBZ HP SPATA20 UGT1A1 ADH1C MTHFSD IL6ST RECQL SPINT2 ITIH1 GDF15 MGAT2 LGALS2 SAA1 PDIA5 CD109 ISLR2 APOM GPNMB FLRT3 HS6ST1 SWAP70 NQO2 AKR1A1 DNER PAK4 FUT5 SERPINA10 CST6 MXRA7 KNG1 MIA CROT SPINK5 GPC1 FJX1 CBLN1 DAPP1 MAPK3 CXCL11 TPP1 ENPP5 NT5C NLGN1 POGLUT3 ASPN EPHA2 FBP1 GAA CRISPLD2 CHST9 GSS F2 IL5RA HEXB ACAA1 SPINK1 TFF1 LILRB2 COMP BTNL8 SEZ6L NPTX1 GC FCRL6 PRSS3 UNC45A UGDH ANGPT2 STARD5 NTF3 ACP1 DBI SIGLEC6 FAM3B CERT1 SH3GLB2 ANG SHANK3 ADH7 UBE2K HTATIP2 VIT STX8 MGP SMPD1 F7 DARS2 SERPINF2 SLITRK5 HGFAC SERPINA1 IL36R KLK11 POSTN ESD CST2 CYB5D2 SERPINA9 ANXA11 ARSB TGFBI BCAT2 SVEP1 HSPB1 NELL1 TRIL ANGPTL1 RNASE6 SIGLEC5 RNASET2 FCGR3B TXNDC5 NSFL1C REG3A HLA-DQA2 ADIPOQ CPZ SRI MANBA GAS6 SYK SIGLEC14 NEGR1 PCDH10 ISG15 PGP RET SCARF2 ARHGAP25 RNASE1 SERPINA4 NAGPA TNFRSF11B EPHA10 DPEP1 RAB21 THBS4 GZMA DSC2 CFD COCH NCAM2 HDHD2 ZFAND1 EPHB2 PTPRU NTNG1 REG3G CHST15 PCSK7 ACVRL1 PGLYRP3 CDH17 IL23R CYB5R2 NQO1 HYAL1 B3GNT8 IL17RA WFIKKN1 SEMA5A KLK8 PNLIPRP2 GHR S100A12 CA10 ERAP2 NCF1 AKR1B1 SMAP1 CHRDL2 ALPP TRIP10 CLN5 FCRL3 SPON1 PLAU SERPING1 COL6A1 PIP TMEFF1 PYGL PDCD5 AGT PDGFRL OXT SLIT2 QPCTL PNP AMY1A TAC1 LILRA2 LGALS3 UCMA HAVCR1 OLFM1 SEMA3G SCUBE1 MASP1 C1RL CFI PTN GSR GALNT16 NCK2 CA1 SCUBE3 ULBP3 NTM TARS1 ANGPTL3 CFHR4 TNFAIP6 PDCD1LG2 CST5 MRC2 HMBS LINGO1 HK2 GSTA1 SUMO3 CHI3L1 GLRX2 RNASE4 UGT1A6 REG1B AKR1D1 B4GALT6 CFHR5 SECTM1 GUSB RTP4 CD300C INHBC WFDC2 EFNA5 GSTP1 C2 PIP4K2A TMEM190 ICAM1 DNAJC17 NCR3 RNASE3 TNFRSF21 CFHR2 NPPB SMPDL3A CRISP2 CD68 ACP5 MST1 PGLS TIRAP C4BPA NPTXR SAA2 NAPA CTSS MANF SFRP4 HADH IL1R2 SERPINF1 FABP2 CR1 HRG THBS2 DLK1 F5 ESM1 KL TLR3 TCL1A SULT2A1 OBP2B S100A7 LILRA6 CLIC5 CRHBP SPINK4 LILRA5 OLFM2 FRZB GABARAPL2 IL33R NFASC PEBP1 KYNU OPRPN KLB LGALS3BP NPTX2 SH3BGRL2 CDCP1 CCN5 ITIH5 PEAR1 CRIPTO IL22RA2 MAN1A2 EPHA1 GSTO1 CXCL16 TNC LY9 PTGFRN LGALS4 PCOLCE2 NBL1 ADGRG1 RHOC CEL THG1L CRTAM SIRPB1 TEK CDON LRRC15 PSG5 INPP5B SOD3 PDCD6IP LRP4 PNKP SEMA6A TNFSF15 C9 NAP1L4 SNX8 RBP5 CFH MMP9 RSPO1 ARL3 BPIFB1 PLTP PLA2G2A CBLN4 COLEC11 IGFBP3 CLSTN1 MMP10 FCN3 CXCL12 ROBO1 F10 BTD ST3GAL1
Column: 40246_2025_724_MOESM2_ESM.xlsx-Supplementary_Table_10-exposure; 40246_2025_724_MOESM2_ESM.xlsx-Supplementary_Table_11-exposure

Genes (6): TNFRSF6B EIF4B HDGF SERPINA3 CREB3L4 SMAD2
Column: 40246_2025_724_MOESM2_ESM.xlsx-Supplementary_Table_13-pQTL

Paper: PMC11853923 (part 2 of 2)
